Paper: PMC8703568
Source: Rummagene, which extracts columns of genes from supplementary tables. Genes are given as human symbols even where the study used another organism, and not in the table's order.

Column: life-11-01340.nxml--Unnamed_0
Genes (6): F13A1 F13B FGA FGB FGG SERPINF2
